Paper: PMC12078704
Source: Rummagene, which extracts columns of genes from supplementary tables. Genes are given as human symbols even where the study used another organism, and not in the table's order.

Column: 41598_2025_1759_MOESM1_ESM.xlsx-Supplementary_TableS1-TableS1_74_MEMRGs_Information
Genes (70): CNR1, POLG, ADH6, SDHB, RPS6KB1, DNAJC19, SLC25A20, EIF4EBP1, SLC25A3, CPT1A, COX5A, NFATC4, CS, ACAD9, PRKCZ, PPARGC1B, EIF4E, ADH1A, ALDH4A1, TCF19, ACSL6, PPA1, GFM2, ACADM, UCP3, COQ9, ECI2, C1QBP, ACOX1, ETFA, CD200, CYCS, KNG1, PTEN, LIAS, CPT2, PPAN, CR1, ADH1B, PPAT, ADH1C, UCP2, TNNT1, ACSL4, ACADL, SCO2, PPARGC1A, ACSBG2, KLK4, PDP1, AK3, AK2, FBXL4, HTT, TLR2, SOD1, ACAA2, TIGAR, EHHADH, LDHA, TANGO2, ACAT1, ACADS, DLAT, ETFB, OMA1, ALDH3B2, TP53, UCP1, OGDH

Column: 41598_2025_1759_MOESM2_ESM.xlsx-Supplementary_TableS2-TableS2_25MEMRDEGs_Information
Genes (25): UCP3, PRKCZ, PPAT, SOD1, ETFA, CYCS, RPS6KB1, EHHADH, FBXL4, ACADS, ACADM, ACSL4, ACADL, CS, TANGO2, PPARGC1B, ECI2, EIF4EBP1, COX5A, TNNT1, ACAT1, GFM2, SDHB, ADH1C, DLAT

Column: 41598_2025_1759_MOESM3_ESM.xlsx-TableS3_mRNA-TF-TableS3_mRNA-TF_Information
Genes (7): ACADL, SDHB, COX5A, EHHADH, ECI2, CS, ETFA

Column: 41598_2025_1759_MOESM3_ESM.xlsx-TableS3_mRNA-TF-Unnamed_1
Genes (39): EP300, TEAD4, E2F1, BHLHE40, YY1, CTCF, ERG, STAG1, HNF4A, ATF4, SPI1, ESRRA, NRF1, CEBPA, SMC3, FOXA1, GATA2, RAD21, REST, CREB1, TF, EGR1, CEBPB, TAL1, GABPA, STAT3, MAX, HOXB13, FOXA2, GATA6, USF2, ELF1, USF1, MYC, GATA1, SMARCA4, ESR1, TBP, FOS

Column: 41598_2025_1759_MOESM4_ESM.xlsx-TableS4_mRNA-miRNA-TableS4_mRNA-miRNA_Information
Genes (7): CS, COX5A, ECI2, ETFA, ACAT1, SDHB, ACADS
